Paper: PMC6942488
Source: Rummagene, which extracts columns of genes from supplementary tables. Genes are given as human symbols even where the study used another organism, and not in the table's order.

Column: v1.xml-Table_1-Gene
Genes (42): ADAM17, ARPC1B, BTK, CASP8, COL7A1, CTLA4, CYBA, CYBB, DKC1, DOCK8, FERMT1, FOXP3, HPS1, HPS4, ICOS, IKBKG, IL10, IL10RB, IL7R, ITCH, ITGB2, LRBA, MEFV, MVK, NCF1, NCF2, NCF4, NLRC4, NOX1, PIK3CD, PTEN, RAG1, RAG2, SKIC2, STAT1, STAT3, STXBP2, TRIM22, TTC7A, WAS, XIAP, ZAP70
